Source: Rummagene, which extracts columns of genes from supplementary tables. Genes are given as human symbols even where the study used another organism, and not in the table's order.

Genes (5): CNTNAP4, SLC6A1, OXTR, PTEN, CA2
Column: fimmu-13-983569.nxml--Gene
Caption: explored the prognostic value of the five-gene GSRS ( Figures 10A –H ) ( **Table 2**)  K–M survival analysis of five GSRS genes in TCGA and CGGACA2CNTNAP4SLC6A1PTENOXTR

Paper: PMC9668880
